Paper: PMC9603947
Gene lists read by software from the paper's tables and supplementary files (Rummagene). Names were converted to human gene symbols, whatever the organism studied; row order is not kept.

Column: ijms-23-12291.nxml--Unnamed_0
Genes (5): CRP ESR1 LCN2 MMP2 MMP9
